Gene lists read by software from the paper's tables and supplementary files (Rummagene). Names were converted to human gene symbols, whatever the organism studied; row order is not kept.

Genes (170): ABCC3, ACKR1, ACKR4, ACSL4, ACSL6, ADAM22, ADGRE3, ADGRG3, ADGRG6, AHR, ALPL, APOL1, APOL2, APOL3, ARMCX2, ARPC1B, B3GNT6, BCL2A1, BCL6, BMAL2, BTN2A2, BTN3A1, C2, C2CD4A, C2CD4B, CARD14, CARD16, CCL2, CCN4, CCR3, CD274, CD55, CDC42EP2, CDH11, CDHR1, CFB, CFI, CGREF1, CHI3L1, CIMAP1B, CLC, CLDN18, CLDN2, CLEC7A, CPNE2, CSF3R, CTLA4, CXCL1, CXCL16, CXCL6, CXCL9, CXCR2, DERL3, DMBT1, DNAJC10, DRAM1, DSE, DUOX2, EMILIN2, EPHB2, F2R, FCGR3B, FFAR2, FGR, FIBIN, FKBP11, FLRT3, FOLH1, FPR1, GBP1, GBP4, GBP5, GJA1, GRIN2D, HAPLN3, HGF, HIF1A, HTRA1, ICAM1, IDH2, IDO1, IFI16, IFIT3, IFITM3, IGFBP5, IL4I1, INHBA, IRF1, ISG20, KIAA2013, LCN2, LCP1, LILRB2, LOXL2, LPCAT1, LRP8, MAP3K8, MEFV, MMP1, MMP2, MMP3, MNDA, MUC2, MZB1, NCF2, NFKBIZ, NLRP6, NNMT, NOS2, NR4A3, NRP1, NXPE3, OLFM4, OSMR, PAG1, PAQR5, PARP9, PDE10A, PDPN, PDZK1IP1, PIK3R3, PIM2, PKM, PLAU, PLEK, PRDM1, PTGS2, RAB3IP, RAMP3, REG1A, REG1B, REG3A, REG4, RIPK2, RNF144A, RNF145, S100A8, S100A9, SBNO2, SEC13, SELP, SEMA6B, SERPINB5, SERPINB9, SLC22A5, SLC37A1, SLC7A5, SMOX, SNX20, SOCS1, SOCS3, SPINK1, SPINK4, SRGN, SSR4, STAT1, STAT3, TDO2, TIMP1, TLR6, TMEM132A, TRIM22, TYMP, VCAM1, VNN2, VWA1, WARS1, ZBP1, ZC3H12A, ZDHHC9
Column: mmc2.xlsx-IBDInf_IleumCD_nplus1_MC-Parent
Caption: Supplementary Table 17

Genes (245): ABCA13, ACKR1, ACKR4, ACSL4, ADAM22, ADAMTS4, ADAMTS6, ADGRE2, ADGRE3, ADGRG3, AHR, ALPL, ANKH, APOL1, APOL2, APOL3, APOL4, ARID5A, ARPC1B, BATF, BBLN, BCL2A1, BCL3, BCL6, BICC1, BTN2A2, C2, C2CD4A, C2CD4B, CALHM6, CARD16, CARD6, CASP1, CCL11, CCL2, CCN4, CCR3, CCR4, CD274, CD28, CD38, CD55, CEBPB, CEBPD, CEMIP, CEP128, CFB, CFI, CFP, CGREF1, CHI3L1, CHST12, CIMAP1B, CLDN18, CLDN2, CLEC2B, CLEC7A, COL9A2, CPAP, CPNE2, CPXM1, CTLA4, CXCL1, CXCL10, CXCL5, CXCL6, CXCL9, CXCR2, CYP7B1, DERL3, DMBT1, DRAM1, DUOX2, DUSP4, DYSF, EGR1, EIF4A1, EPHB1, ERO1B, ETS2, ETV4, EYS, FAAH, FAM177B, FAP, FCGR2A, FCGR3B, FFAR2, FGR, FIBIN, FKBP11, FLRT3, FOLH1, FOXP3, FPR1, GALNT14, GBP2, GBP4, GFUS, GRIN2D, HAPLN3, HCAR2, HGF, HS3ST1, ICAM1, IDO1, IFI16, IFITM3, IFNG, IGFBP5, IL15RA, IL18R1, IL18RAP, IL1R1, IL1RAP, IL4I1, INHBA, IRF1, ISG20, JAK2, KCND3, KIF26B, KLHL32, KYNU, LAP3, LCN2, LILRB2, LIPG, LPAR5, LPCAT1, LPCAT2, LPL, LYZ, MADCAM1, MEFV, MEOX1, MMP1, MMP14, MMP2, MMP3, MNDA, MSX2, MTCL1, MUC2, MXRA5, MYRF, MZB1, NCF2, NEXN, NFKBIZ, NNMT, NOS2, NQO1, NR4A3, NRXN2, NUGGC, NXPE3, OLFM4, OR2I1, PAG1, PAQR5, PARP14, PARP9, PCBP3, PCDH17, PDE10A, PDPN, PDZK1IP1, PFKFB3, PIGR, PIK3R3, PIM2, PIWIL4, PLAAT3, PLAU, PLEK, PRDM1, PTGS2, PTP4A3, RAB3IP, RAMP3, RAP1GAP, RAPGEF4, REG1A, REG1B, REG3G, RFX2, RGS16, RIPK2, RNF144A, RNF24, S100A8, SACK1A, SEC13, SEC14L1, SELE, SELP, SERPINA3, SERPINB5, SERPINB9, SERPINE1, SHFL, SLC22A3, SLC28A3, SLC7A5, SMOX, SMTNL1, SOCS1, SOCS3, SOD1, SORBS3, SPHK1, SPINK1, SPINK4, SRGN, SSR4, STAT1, STAT3, STEAP4, STOM, STRIP2, TAS2R3, TBC1D8, TDO2, TENT5C, TG, TGM2, TIFA, TIMP1, TMEM50B, TNFRSF10C, TNFRSF9, TNFSF13B, TNIP3, TRIM22, TYMP, UBE2L6, UNC13D, VNN2, VWA1, WARS1, WDR44, ZBP1, ZC3H12A, ZNF91
Column: mmc2.xlsx-IBDInf_IleumCD_nplus1_MC-Child
Caption: Supplementary Table 17

Genes (731): ABCA5, ABCA8, ABCC3, ACADS, ACE2, ACO1, ACOT11, ACVR2A, ACVRL1, ADAM19, ADAMTS10, ADCY7, ADD3, ADGRL3, AFAP1L1, AFDN, AGAP3, AKAP1, AKAP12, AKR1B1, AKR1B10, AKT3, ALDH1A3, ALPL, ALS2, ALYREF, AMN, AMOT, AMPD2, AMPD3, ANKRD44, ANKRD46, ANTXR1, ANXA1, ANXA2, ANXA6, AP3S1, APOL3, APOL6, AQP3, ARF4, ARG2, ARHGAP15, ARHGAP18, ARHGAP27, ARHGAP28, ARHGAP29, ARHGEF40, ARID5A, ARPC1B, ATAD3A, ATOSB, ATP8A1, AZIN1, B4GALT1, BACE2, BACH1, BAIAP2L1, BASP1, BCL10, BCL2L1, BCL2L14, BCL3, BEND7, BID, BLK, BLNK, BMP5, BSG, BST2, BTBD19, BTN3A3, C11orf24, C1GALT1, C1QC, C1R, C1S, C2, C2CD2L, C2CD4A, C2CD4B, C3, CA13, CALR, CAP1, CAPN5, CASP10, CASP4, CAVIN1, CBR1, CBX5, CBX6, CCDC152, CCDC68, CCL20, CCND2, CCR4, CCR6, CD109, CD209, CD37, CD3D, CD69, CD74, CD81, CD82, CD93, CDC25B, CDC42EP2, CDCP1, CELF2, CENPV, CERS2, CFB, CFTR, CHMP2B, CHN1, CHN2, CHST2, CHSY1, CIMAP1B, CISD1, CKAP4, CLEC2B, CLIC4, CLMP, CMKLR1, COA3, COL12A1, COL1A2, COL4A1, COL5A1, CORO1A, CPA2, CPD, CPS1, CSF3R, CSNK1E, CTDSPL, CTNND1, CTPS1, CTSC, CTSK, CTTN, CXCL1, CXCL14, CXCL16, CXCL6, CXCL9, CYBC1, CYBRD1, CYP2S1, CYRIA, DAPK2, DAPP1, DBN1, DBP, DCHS1, DDX60, DENND5A, DGKA, DHRS3, DKC1, DNMT1, DOCK4, DOK3, DORIP1, DPP4, DPY19L1, DRAM1, DSC2, DSE, DST, DTX3L, DUOX2, DUSP1, DUSP6, E2F3, EFNB1, EGR1, EHD1, EHD3, EHF, ELAPOR1, ELK3, ELL2, EMILIN1, ENO2, ENPEP, ENTPD7, EPB41L4B, EPHA2, EPHA3, EPHB3, EPHX2, EPSTI1, ERF, ERRFI1, ETS1, F2R, F2RL2, F3, FAM110C, FASN, FAT2, FAT4, FBLIM1, FBXL7, FBXO34, FCGR3B, FCRL5, FCRLA, FDFT1, FGFR2, FGR, FHL1, FILIP1L, FKBP9, FLI1, FLNB, FLNC, FLRT3, FMNL1, FNDC3B, FOLH1, FOS, FOXL1, FOXO1, FPR1, FSCN1, FSIP2, FSTL1, FYB1, GBP1, GBP4, GBP5, GEMIN4, GFUS, GGT5, GJA1, GK, GMDS, GNB4, GPAT3, GPD1, GPR132, GPR160, GPR176, GRHL2, GRINA, GRK5, GSKIP, GTPBP2, GULP1, HAPLN3, HAS2, HCK, HDAC7, HEATR1, HEG1, HELZ2, HERC5, HHEX, HIF1A, HIVEP2, HK1, HK2, HLA-DRA, HM13, HMCN2, HMGCR, HMGCS1, HOXA3, HPS5, HSD11B2, HSD17B4, HSP90B1, HYOU1, IBTK, ICAM1, IFI35, IFI44, IFI44L, IFIT2, IFIT3, IFITM1, IFITM3, IFNGR1, IFRD2, IGFBP3, IGSF3, IKZF2, IL12RB1, IL1RAP, IL32, IL34, IL6R, IMPDH1, INHBA, INPP5D, INSIG1, INTS6L, IRAK2, IRAK3, IRF1, IRF7, IRF9, ISG20, ITGA5, ITGAM, ITGB3, ITIH5, ITK, ITPR1, JAK2, JAK3, JMJD1C, JUNB, KANK2, KAT2B, KBTBD11, KCNE3, KDM6B, KIFC3, KIRREL1, KLF4, KLF6, KLHL24, KRT20, LAMA3, LAMA4, LAMB3, LAMC1, LAPTM5, LCA5, LCOR, LETM1, LGALS9, LIMA1, LIMK1, LMNB2, LMO7, LMOD1, LOXL2, LPCAT3, LRP10, LRRC32, LRRC59, LRWD1, LTB, LTBP2, LUM, LYN, LZTS3, MAF, MAML2, MAOA, MAP3K8, MAP4K4, MARCKSL1, MCOLN3, MFGE8, MFHAS1, MFN2, MFSD2A, MGAT3, MICAL2, MIDN, MIER2, MLEC, MMP1, MMP15, MMP2, MMP3, MNDA, MOGAT2, MPDZ, MRO, MSMO1, MSN, MSRA, MSRB3, MTSS1, MTUS1, MUC4, MVD, MX1, MXRA5, MYLK, MYO10, MYOF, MYRIP, MZB1, NAB2, NACC1, NAMPT, NAP1L1, NAT10, NCF2, NCOA3, NCOA7, NECTIN2, NEO1, NEURL1B, NFAM1, NFIA, NFKB2, NFKBIA, NFKBIE, NFKBIZ, NHSL3, NID1, NID2, NIN, NLRP1, NNMT, NOL6, NOLC1, NOP2, NOS2, NPC1L1, NPNT, NR0B2, NR1D1, NR1D2, NR4A3, NR5A2, NRARP, NRP1, NT5C3A, NT5DC2, NTN1, NUB1, OAS1, OAS2, OGDH, OGFR, OLFM1, OLFML2A, OSMR, OTC, P4HB, PACS1, PAG1, PAPSS2, PARP12, PARP14, PARP9, PBX1, PCDH18, PDCD11, PDCD4, PDE4B, PDGFRA, PDIA4, PDIA5, PDLIM4, PDPN, PDZK1IP1, PER1, PERP, PFKFB3, PGAP1, PGAP2, PGD, PGRMC2, PHC2, PHTF2, PHYKPL, PIGS, PIK3AP1, PIK3CD, PIK3R3, PIM2, PKM, PLA2G4A, PLAU, PLEC, PLEK, PLEK2, PLEKHF2, PLEKHO2, PLK3, PLOD2, PLSCR1, PLSCR4, PLXDC1, PLXNA2, PML, PNP, PNPLA6, POLD4, POLR1E, POR, POU2AF1, POU2F2, PPARGC1A, PPM1F, PPP1R16B, PPP1R18, PPP1R3B, PRCP, PRDM1, PRDM16, PRELID2, PREX1, PRNP, PRODH, PRR15L, PRR5, PSMB8, PSMB9, PSME1, PSME2, PTGS2, PTPRH, PXDC1, PXDN, PYGO1, RAB11FIP1, RAB15, RAB17, RAB30, RAB31, RAB8B, RAMP3, RANGAP1, RAPGEF3, RAPGEF5, RAPGEF6, RAPGEFL1, RASSF2, RBMS1, RDH10, REL, RELB, RELT, RFTN1, RGS19, RHOC, RHOH, RHPN2, RIOK3, RIPK2, RIPOR1, RMND5A, RND3, RNF128, RNF145, RNF213, RORA, RRP1, RUNX3, S100A16, S100A8, S100A9, S1PR1, SACK1H, SACS, SAMD4A, SAMD9L, SASH3, SAT1, SBNO2, SCP2, SDC3, SDC4, SDCBP, SDCBP2, SDF2L1, SECTM1, SELENOI, SELENOP, SEMA4B, SEMA7A, SEPTIN6, SERPINB1, SERPINB9, SESN3, SETD7, SGCD, SGPP2, SH3D19, SH3KBP1, SH3PXD2B, SH3RF2, SIAE, SLAMF7, SLC2A12, SLC2A3, SLC30A4, SLC31A1, SLC35D1, SLC37A1, SLC39A6, SLC43A3, SLC44A2, SLC6A4, SLC9A9, SMAD3, SMOX, SNX29, SOCS3, SOCS6, SOD2, SORBS1, SORBS2, SORD, SORL1, SORT1, SOX6, SP110, SPARC, SPATA31E1, SPOCK2, SPON2, SPTLC3, SRM, ST3GAL2, ST8SIA4, STARD8, STAT1, STAT3, STAT5A, STAU2, STK3, STON1, STRADB, STX11, SUCO, SULF2, SWAP70, SYDE1, SYNE1, SYT11, SYTL2, TACC2, TAP1, TAP2, TBC1D10C, TCF4, TCIM, TEF, TGFBR3, TGM2, THBD, THEMIS2, THY1, TIAM2, TIFA, TIMP3, TMBIM1, TMED3, TMED4, TMEM109, TMEM127, TMEM132A, TMEM154, TMEM164, TMEM165, TMEM200C, TMEM41A, TMEM45B, TMEM98, TMT1A, TNC, TNF, TNFAIP2, TNFAIP3, TNFRSF10A, TNFRSF1A, TNFRSF1B, TNIP1, TNS1, TOM1L1, TOMM40, TOR1AIP2, TRABD, TRAFD1, TRIB1, TRIB2, TRIM22, TRIM69, TRNP1, TRPS1, TSHZ1, TTYH3, TUBA1A, TUBA1B, TUBB, TUBB6, UGT2A3, UNC5CL, UNC93A, URB1, URB2, USP54, VARS1, VASP, VAV3, VCAM1, VCAN, VEGFA, VIM, VMP1, VNN1, VSIR, WARS1, WIPF2, WLS, WWC1, WWTR1, XAF1, XDH, ZBTB16, ZC3H12A, ZCCHC14, ZCCHC24, ZDHHC21, ZFP36, ZNF366, ZNF395, ZNF507, ZNF521, ZNF540, ZNF618, ZNF704, ZNFX1, ZSWIM8, ZYX, ZZEF1
Column: mmc2.xlsx-NHBE_IleumCD_nplus1_MC-Parent
Caption: Supplementary Table 17

Genes (1116): A4GALT, ABCC3, ABHD4, ABLIM1, ACBD5, ACKR4, ACLY, ACO1, ACTB, ACTR3C, ACVR1B, ADAM12, ADAM19, ADAM28, ADAM8, ADAMTS10, ADAMTS13, ADAMTS2, ADAMTS4, ADAMTS5, ADAMTS6, ADAMTSL4, ADCY7, ADD3, ADGRE3, ADISSP, ADRB2, AEN, AFAP1, AFAP1L1, AFDN, AGAP3, AGPAT3, AGTRAP, AKAP1, AKAP12, AKR1B10, AKR1C3, AKT3, ALAS1, ALDH1A3, ALDH5A1, ALOX5, ALPL, ALS2, AMPD2, AMPD3, ANGPTL2, ANGPTL4, ANKH, ANKRD36B, ANKRD44, ANKRD46, ANKS6, ANTXR1, ANXA1, ANXA2, ANXA4, ANXA6, AP1S3, AP2B1, AP3S1, APBA2, APOL3, APOL6, AQP1, AQP3, ARF4, ARHGAP15, ARHGAP18, ARHGAP24, ARHGAP26, ARHGAP27, ARHGAP29, ARHGAP30, ARHGAP6, ARID5A, ARPC1B, ASS1, ATAD3A, ATF5, ATM, ATP2B4, ATP8A1, ATP9A, B3GNT2, B4GALT1, B4GALT2, B4GALT5, BACE2, BACH1, BAIAP2L1, BBLN, BCL11A, BCL2A1, BCL2L11, BCL2L15, BCL3, BCL6, BCO1, BEGAIN, BGN, BHLHE40, BID, BIRC3, BLNK, BLVRA, BMAL1, BMAL2, BMP2, BMP5, BMX, BRI3, BST2, BTBD19, BTG1, BTN3A3, C19orf12, C1GALT1, C1QC, C1QTNF1, C1R, C1S, C1orf216, C2, C2CD4A, C2CD4B, C3, C4B, CA9, CALHM5, CALR, CAMK2G, CAP1, CARD16, CARD6, CARD8, CARNS1, CBFA2T3, CBL, CBR1, CBX5, CBX6, CCDC125, CCDC152, CCDC180, CCDC3, CCDC68, CCDC71L, CCDC88C, CCDC9B, CCL19, CCL20, CCN2, CCN4, CCND1, CCND2, CCNL1, CCNYL1, CD109, CD55, CD69, CD74, CD80, CD81, CD82, CDC25B, CDC42EP2, CDC42EP4, CDCP1, CDH11, CDH6, CEBPB, CEBPG, CELF2, CEP135, CEP170, CERS2, CETP, CFB, CFL2, CFTR, CGAS, CHI3L1, CHI3L2, CHL1, CHMP1A, CHMP4C, CHN1, CHST2, CHST3, CHSY1, CIITA, CISD1, CITED2, CLEC17A, CLEC2B, CLTB, CMBL, CMKLR1, CMPK2, CNKSR1, CNRIP1, CNTNAP1, COL12A1, COL22A1, COL23A1, COL4A1, COL5A1, COL9A2, CORO1A, CP, CPA2, CPS1, CRADD, CREB5, CREM, CRIP2, CRISPLD2, CSF1, CSF2RB, CSGALNACT1, CSNK1E, CTDSPL, CTNND1, CTPS1, CTSC, CTSF, CTSH, CTSK, CTTN, CXCL1, CXCL14, CXCL16, CXCL5, CXCL6, CXCL9, CXCR2, CXCR3, CYBC1, CYBRD1, CYP4F12, CYP4F3, CYRIA, CYSLTR1, CYTH3, DACT1, DAGLA, DAPK1, DAPK2, DAPP1, DBN1, DBP, DCHS1, DCUN1D5, DDC, DEF8, DENND5A, DHX58, DKC1, DNAJA1, DNAJC3, DOCK4, DOK1, DOK3, DONSON, DORIP1, DPEP2, DPP4, DPY19L1, DRAM1, DSC2, DSG3, DST, DTX3L, DTX4, DUOX2, DUSP1, DUSP10, DUSP4, DUSP6, DUT, E2F3, EDEM3, EDIL3, EFEMP2, EFNA1, EFNB1, EGFLAM, EGR1, EHBP1L1, EHD1, EHD3, EIF2AK4, EIF4A1, ELK3, ELL2, EMILIN1, ENDOD1, ENO1, ENO2, ENOSF1, ENOX1, ENTPD1, EPHA2, EPHA3, EPSTI1, ERF, ERI3, ERN1, ERO1A, ERRFI1, ETS1, ETV3, EXTL2, F2R, F2RL2, F3, FAM110C, FAM186A, FAP, FAT2, FAT4, FBLIM1, FBLN5, FBXL7, FBXO6, FCGR3B, FCHO1, FDFT1, FGD6, FGF9, FGFR2, FHL3, FILIP1L, FKBP5, FLACC1, FLNB, FLNC, FLRT3, FMNL1, FMO5, FN3KRP, FNBP1L, FNDC1, FNDC3B, FOS, FOXL1, FOXO1, FPR1, FRAS1, FRMD4B, FRY, FSCN1, FSIP2, FSTL3, FUT2, FXYD5, FYB1, G0S2, GAB1, GAB2, GABRP, GADD45B, GBP4, GCLC, GEM, GEMIN4, GFUS, GGT5, GIMAP8, GJA1, GJA4, GMCL1, GMDS, GPAT3, GPATCH4, GPR132, GPR137B, GPR155, GPR160, GPR176, GPRC5A, GRAMD1A, GRAMD1B, GRHL2, GRINA, GRK5, GRWD1, GSDMB, GSR, GTPBP2, GULP1, GYPC, HAPLN3, HAS2, HCFC1R1, HCK, HDAC1, HDAC7, HEATR1, HEATR4, HEBP1, HEG1, HELZ2, HERC6, HHEX, HIVEP2, HK1, HK2, HK3, HLA-F, HM13, HMGCR, HMGCS1, HOXA3, HOXB2, HPS5, HS3ST1, HSD11B2, HSD17B2, HSD17B4, HSP90AA1, HSP90B1, HSPA5, HYAL2, HYI, HYOU1, IBTK, ICAM1, IDI1, IDO1, IER5, IFI35, IFI44, IFI44L, IFIH1, IFIT2, IFIT3, IFIT5, IFITM1, IFITM2, IFITM3, IFNG, IFNGR1, IFRD1, IFRD2, IGFBP3, IGSF3, IGSF9B, IKZF2, IL10RB, IL12RB1, IL15RA, IL17REL, IL18R1, IL1R1, IL1RAP, IL21R, IL2RA, IL32, IL34, IL6R, IL7R, IMPDH1, INHBA, INPP1, INSIG1, INSIG2, INTS6L, IQSEC1, IRAG2, IRAK2, IRAK3, IRF1, IRF7, IRF9, IRS1, ISG20, ITGA1, ITGA5, ITGAM, ITGB3, ITPR1, ITPRIPL2, JAG1, JAK2, JAM2, JCAD, JUN, JUNB, KCNJ3, KCNMA1, KCTD15, KDELR1, KDELR3, KDM6B, KIF3C, KIFC3, KIRREL1, KLF5, KLF6, KLHL24, KLHL29, KNL1, KPNA2, KRABD3, KRT18, KRT20, L3MBTL4, LAMA3, LAMB3, LAMC1, LAMC2, LAP3, LCA5, LCN2, LCP2, LDLR, LDLRAD3, LETM1, LFNG, LGALS2, LGALS9, LIF, LILRB2, LMCD1, LMNB1, LMNB2, LMOD1, LOXHD1, LOXL2, LPAR1, LPAR5, LPCAT3, LRP10, LRRC32, LRRC4, LRRC8B, LRRC8C, LRWD1, LSS, LST1, LTB, LTBP2, LTV1, LXN, LYN, LZTS1, MAB21L2, MAF, MAML2, MAOA, MAP3K3, MAP3K8, MAP3K9, MAP7D3, MAPK11, MARCHF9, MARCKSL1, MARK2, MCOLN3, MDGA1, MDK, MFGE8, MFSD12, MFSD2A, MGAT3, MICA, MICB, MIDN, MIER2, MLKL, MLLT11, MMP1, MMP11, MMP17, MMP19, MMP2, MMP3, MMP9, MN1, MOGS, MRAS, MRO, MSC, MSI2, MSMO1, MSN, MSRA, MTMR7, MTSS1, MTURN, MTUS1, MUC4, MVD, MX1, MXD1, MXRA5, MYC, MYLK, MYO10, MYO1C, MYO1G, MYOF, MYRIP, NAA10, NAALADL2, NAB2, NAMPT, NAP1L1, NAT10, NAV2, NBEAL1, NCAM1, NCF2, NCF4, NCKAP5, NCOA7, NECTIN2, NEDD4, NEDD9, NEO1, NEURL1B, NFAM1, NFATC3, NFE2L3, NFKB2, NFKBIA, NFKBIE, NFKBIZ, NIBAN1, NID1, NID2, NIN, NLRC5, NLRP1, NMRK1, NNMT, NOL6, NOLC1, NOP2, NOS2, NOXA1, NPC1, NPNT, NR1D1, NR1D2, NR2F2, NR4A2, NR4A3, NRP1, NT5C3A, NT5DC3, NTN1, NUB1, NUDT12, NUP93, OAS1, OAS2, OAS3, OGDH, OGFR, OLFM1, OLFML2A, OLFML2B, OPHN1, OSMR, OTC, OXCT1, P2RY6, PACS1, PAG1, PALM2AKAP2, PANK1, PARP12, PARP14, PARP9, PARVB, PARVG, PBX1, PCDH18, PCDH7, PCDHGC3, PCOLCE, PDCD1, PDCD11, PDCD4, PDE3A, PDE3B, PDE4B, PDE5A, PDGFB, PDGFRB, PDIA5, PDLIM4, PDPN, PDZK1IP1, PELI1, PER1, PER3, PFKFB3, PGAP1, PGAP2, PGD, PGF, PGM3, PGRMC2, PGS1, PHC2, PHLDA1, PHTF2, PHYKPL, PIK3CD, PIK3R3, PIM2, PIM3, PITPNC1, PKM, PLA2G12A, PLAAT3, PLAC8, PLAT, PLAU, PLD3, PLEC, PLEK2, PLEKHH1, PLEKHO2, PLIN3, PLK3, PLOD1, PLPP1, PLPP3, PLSCR1, PLXDC1, PLXNA1, PML, PMP22, PNP, PNPLA7, POLD4, POU2AF1, POU2F2, PPARGC1A, PPIF, PPM1F, PPP1R15A, PPP1R18, PPP2CB, PRCP, PRDM1, PRDM16, PRELID2, PRKAR2B, PRLR, PROCR, PRODH, PROM1, PRPF40B, PRSS3, PRTFDC1, PSMA3, PSMB10, PSMB8, PSMB9, PSME1, PSME2, PSTPIP2, PTAFR, PTGS1, PTGS2, PTK2B, PTK7, PTMA, PTP4A1, PTP4A3, PTPN12, PTPRH, PUS1, PXDC1, PXDN, PYGO1, QPRT, QSOX2, QTGAL, QTMAN, RAB11FIP1, RAB15, RAB17, RAB30, RAB31, RAB8B, RALGDS, RAMP3, RANGAP1, RAPGEF4, RAPGEF5, RAPGEF6, RARA, RASGRP3, RBMS1, RCAN3, RCBTB2, RDH10, REC8, REL, RELB, RELL2, RELT, RFTN1, RGL2, RGS19, RHOH, RHPN2, RIGI, RIPK2, RIPOR1, RMND5A, RND3, RNF128, RNF149, RNF19B, RNF213, RNF217, RRP1, RTN4, RUNX3, S100A16, S100A8, S1PR1, S1PR3, SACK1A, SACK1B, SAMD4A, SAMD9, SAMD9L, SAMHD1, SAP30L, SASH1, SASH3, SAT1, SAV1, SCP2, SCRN1, SDC3, SDC4, SDCBP, SDCBP2, SDK2, SECTM1, SELE, SELENOI, SELENOP, SELP, SEMA4B, SEMA6B, SEMA7A, SEPTIN4, SERPINA1, SERPINB1, SERPINB9, SERPINE1, SERPINF1, SERTAD2, SESN3, SGCD, SGIP1, SGPP2, SH2B2, SH3BP5, SH3D19, SH3KBP1, SH3PXD2B, SH3RF2, SHFL, SHISA2, SHMT2, SLAMF7, SLC16A10, SLC16A2, SLC16A7, SLC20A1, SLC25A24, SLC25A28, SLC25A37, SLC25A5, SLC26A6, SLC27A4, SLC2A3, SLC2A9, SLC31A1, SLC35D1, SLC35D2, SLC37A1, SLC41A1, SLC43A3, SLC44A2, SLC6A6, SLC7A1, SLC7A6, SLC7A8, SLC9A9, SLFN5, SLFNL1, SLITRK6, SMAD3, SMAD7, SMIM18, SMOX, SNPH, SNX29, SNX30, SNX4, SOCS1, SOCS3, SOCS6, SOD2, SORBS2, SORL1, SORT1, SOX6, SP110, SPARC, SPATA33, SPHK1, SPOCK2, SPON2, SPRED2, SPRY4, SPTLC3, SRGAP3, SRM, SRPX2, ST3GAL3, ST3GAL5, ST8SIA4, STAP2, STARD5, STARD8, STAT1, STAT2, STAT3, STAT5A, STEAP4, STING1, STK3, STON1, STRIP2, STX11, STX3, STXBP1, STXBP6, SUCO, SULF1, SULF2, SYDE1, SYDE2, SYNE1, SYT11, SYVN1, TAMALIN, TAP1, TAP2, TAS2R3, TBC1D10A, TBC1D30, TBX3, TCAF2, TCIM, TCIRG1, TCP11L2, TENM4, TESK2, TEX9, TGM2, THBD, THY1, TIAM2, TICAM1, TIFA, TIMP3, TLCD3A, TMBIM1, TMEM109, TMEM119, TMEM127, TMEM132A, TMEM135, TMEM14A, TMEM150C, TMEM154, TMEM164, TMEM165, TMEM176A, TMEM178B, TMEM200C, TMEM41A, TMEM50B, TMEM74B, TMT1A, TMUB1, TNC, TNF, TNFAIP2, TNFAIP3, TNFAIP8, TNFRSF10A, TNFRSF10B, TNFRSF10C, TNFRSF10D, TNFRSF1B, TNFSF13B, TNFSF14, TNIP1, TOB1, TOMM40, TOR1AIP2, TOR1B, TP53, TPRG1L, TPST2, TRABD, TRAFD1, TRANK1, TRIB1, TRIB2, TRIM16, TRIM21, TRIM22, TRIM25, TRIM36, TRIM47, TRIM69, TRIP6, TRNP1, TRPA1, TRPS1, TSC22D3, TSHZ2, TSPAN33, TTC7B, TTLL12, TTYH3, TUBA1A, TUBA1B, TUBA4A, TUBB, TUBB4B, TUBB6, TXLNB, TYROBP, UBE2E2, UBE2L6, UCK2, UGCG, UGT2A3, UNC5D, URB1, USB1, USP11, USP43, USP54, UST, UTP14A, VAMP8, VANGL2, VARS1, VASP, VAV3, VCAM1, VCAN, VEGFA, VEGFC, VIM, VIPR1, VKORC1, VMP1, VNN1, VSIG10, VSIR, WARS1, WDR49, WIPF2, WLS, WNT10B, WNT5A, WWC1, WWTR1, XAF1, XDH, XK, XYLT1, ZBP1, ZBTB16, ZC3H12A, ZCCHC24, ZDHHC23, ZEB1, ZFP36, ZFP36L1, ZHX2, ZMYND15, ZNF154, ZNF254, ZNF395, ZNF507, ZNF606, ZNF618, ZNF704, ZNF710, ZNF736, ZNF844, ZNFX1, ZSWIM4, ZYX
Column: mmc2.xlsx-NHBE_IleumCD_nplus1_MC-Child
Caption: Supplementary Table 17

Genes (156): ACSL4, ADAMTS1, ADGRE2, ADGRE3, ADGRG3, ADGRG6, AGTRAP, APOL1, APOL2, APOL3, ARPC1B, ASS1, BATF, BIRC3, BMAL2, BTN3A3, C2, C2CD4A, C2CD4B, CALU, CARD16, CASP1, CASP10, CCL11, CCN4, CD274, CD38, CD40, CD55, CD93, CDC25B, CFB, CFI, CHI3L1, CLDN2, CMTM4, CNNM2, COL12A1, COL1A1, COL4A1, CSF3R, CTLA4, CTSC, CTSK, CXCL1, CXCL2, CXCL3, CXCL6, CXCL9, DERL3, DNAJC10, DPF3, DUOX2, DUOXA2, DUSP4, EGR1, EIF5A2, ENTPD5, F2R, FFAR2, GABRP, GBP1, GBP2, GBP4, GBP5, GFUS, HAPLN3, HIF1A, HK3, HLA-DMA, IDO1, IFITM1, IGFBP2, IL33, ITGA5, JAK3, KCND3, KDELR3, KYNU, LAP3, LCN2, LCP1, LILRB2, LPCAT1, LPGAT1, LRRC19, LYN, MAOA, MMP1, MMP3, MRAS, MYO1F, MZB1, NAMPT, NCF2, NCOA7, NOS2, OAF, OLFM4, OSMR, P2RY6, PARP14, PDE10A, PDE4B, PDPN, PDZK1IP1, PHLDA1, PIM2, PLAU, PLEK, PLEKHO2, POU2AF1, PRDM1, PSME1, PTAFR, PTGS2, PXDC1, PXDN, RAMP3, REG1A, REG1B, REG3A, REG4, RGS1, S100A9, SAMD9L, SBNO2, SELE, SELP, SERINC5, SERPINA1, SERPINB5, SERPINB6, SERPINB8, SERPINB9, SLC1A2, SLC26A2, SLC2A3, SOCS3, SPINK4, STEAP4, STRIP2, THBD, TIMP1, TM4SF18, TNC, TNFRSF1B, TNIP3, TRIB2, TRIM22, TYMP, UBE2L6, WARS1, XBP1, ZBP1, ZC3H12A
Column: mmc2.xlsx-IBDInf_PancolonicCD_nplus1_MC-Parent
Caption: Supplementary Table 17

Genes (221): ABCG8, ADAMTS4, ADGRB2, ADGRE2, ADGRE3, ADGRG3, ADGRG6, ALDH5A1, ALPL, APOBEC3G, APOL2, APOL3, APOL4, ASS1, BATF, BEST1, BIRC3, BMAL2, BTN3A3, C2, C2CD4A, C2CD4B, CALHM6, CARD16, CASP1, CCDC88B, CCL11, CCL2, CCL20, CCL24, CCN4, CCR4, CCR5, CD274, CD40, CD55, CD93, CDC25B, CDC42EP2, CEBPB, CEMIP, CFB, CFI, CHI3L1, CHST15, CLDN18, CLDN2, CMTM4, CNNM2, COL1A1, COL23A1, COL6A5, COL9A2, CPEB3, CPXM1, CSF3R, CTLA4, CTSC, CXCL1, CXCL10, CXCL2, CXCL5, CXCL6, CXCL9, DAPP1, DERL3, DMBT1, DOCK4, DPYD, DSG3, DUOX2, DUOXA2, DUSP4, ETS2, ETV4, F2R, FAM117B, FAM3B, FFAR2, FKBP11, FMO3, FOXP3, GABRP, GALNT2, GALNT6, GBP1, GBP2, GBP4, GBP5, HAPLN3, HELB, HIF1A, HK3, HSD3B7, HSH2D, HTR1D, ICAM2, IDO1, IFI6, IFITM1, IFNE, IGFBP5, IL12RB2, IL15RA, IL17REL, IL18R1, IL2RA, INHBA, IRF1, ITGA2, ITGA6, JAK2, JUNB, KCND3, KCNS3, KDELR3, KYNU, LAMP3, LAP3, LCN2, LIF, LILRB2, LIPG, LPL, LYN, LZTS3, MAD2L2, MADCAM1, MAP3K8, MCUB, MEFV, MMP1, MMP3, MRAS, NCOA7, NFE2L3, NFKBIZ, NNMT, NOS2, NR4A3, OAF, OLFM4, OR2I1, PARP14, PDE10A, PDE4B, PDPN, PDZK1IP1, PFN2, PIK3R3, PIM2, PIM3, PLAU, POFUT4, PRDM1, PRF1, PRUNE2, PSME1, PTAFR, PTGS2, QPRT, REG1A, REG1B, REG3G, REG4, S100A9, SAMD9L, SEC14L1, SELE, SELP, SEMA6B, SERINC5, SERPINA3, SERPINB5, SERPINB6, SERPINB9, SERPINE1, SLC25A37, SLC26A2, SLC6A20, SLC7A11, SMTNL1, SNPH, SOCS1, SOCS3, SOD2, SORD, SPINK1, SPINK4, SRGN, STAT2, STC1, STEAP4, STRA6, STRIP2, SYCP3, SYDE2, SYTL1, TCAF2, TCIM, TDO2, THBD, THBS1, THBS2, THEMIS2, TIMP1, TNC, TNIP3, TOR3A, TPK1, TRIB2, TRIM22, TRIM69, TYMP, UBE2L6, VAMP5, VAV2, WDR44, ZBP1, ZC3H12A, ZNF718
Column: mmc2.xlsx-IBDInf_PancolonicCD_nplus1_MC-Child
Caption: Supplementary Table 17

Genes (818): ABCA5, ABCC1, ABCC2, ABCC3, ABCG1, ACKR4, ACOT7, ACOX1, ACP5, ACSF2, ACSL4, ACTN4, ACVR1B, ACVRL1, ADAM19, ADAM28, ADAM8, ADAMTS2, ADGRA2, ADGRE3, ADGRG1, ADGRL3, ADGRL4, ADRA2A, ADRB2, AEN, AFAP1L1, AHNAK2, AIF1, AIFM2, AKAP12, AKIRIN2, AKR1B1, AKT3, ALAS1, ALYREF, ANK2, ANKH, ANKRD40CL, ANKS4B, ANLN, ANXA1, ANXA2, ANXA6, AP2B1, AP3S2, APOE, APOL1, APOL2, APOL3, APOL6, ARF4, ARFGEF3, ARHGAP11A, ARHGAP15, ARHGAP29, ARHGAP9, ARHGDIB, ARHGEF28, ARHGEF40, ARHGEF6, ARID5A, ARRDC4, ASPM, ASPN, ASS1, ATAD3A, ATOSB, ATP1A2, ATP1B1, ATP8B2, B3GNT7, B4GALT1, B4GALT2, BAIAP2L1, BAIAP3, BASP1, BATF2, BCL2L15, BCL3, BDKRB2, BHLHE40, BIRC3, BLNK, BMAL1, BMAL2, BMP5, BMX, BRPF3, BST2, C1QA, C1QBP, C1R, C1S, C2CD4A, C3, CADM1, CALD1, CALR, CAMK1D, CAMK2N1, CAP1, CAPN13, CARD6, CASP10, CASP7, CASP8, CAV1, CCDC14, CCDC152, CCDC28A, CCDC80, CCL19, CCN1, CCN4, CCNA2, CCNB1, CCT2, CD109, CD19, CD274, CD52, CD55, CD74, CD82, CD93, CDC25B, CDC42BPA, CDCP1, CDH1, CDH11, CDKN1A, CDKN2B, CDS1, CEACAM1, CEBPB, CELSR1, CENPF, CEP85L, CFAP44, CFB, CFH, CFI, CFTR, CGN, CHST11, CHST2, CHSY1, CIC, CIITA, CIMAP1B, CKAP2, CKAP4, CLDN3, CLDN4, CLEC7A, CLTB, CMPK2, CMTM4, CNKSR3, CNN1, CNNM2, CNR1, COL12A1, COL1A1, COL1A2, COL3A1, COL5A1, COL5A2, CORO1A, CORO2A, COTL1, COXFA4L3, CPT1A, CPTP, CREB3L1, CREB5, CREBRF, CRELD2, CSF3R, CSGALNACT1, CSRNP1, CTDSPL, CTPS1, CTSC, CTSL, CXCL1, CXCL14, CXCL16, CXCL2, CXCL3, CXCL6, CYBC1, CYBRD1, CYP2C18, CYTH3, CYYR1, DAPP1, DDC, DDHD1, DDX21, DDX39A, DHCR7, DIPK2B, DNAJB11, DNMT1, DPY19L1, DRAM1, DSC2, DSE, DTX3L, DUOX2, DUOXA2, DUSP1, DUSP22, DUSP4, DUSP5, DUSP6, ECT2, EDNRB, EEF2K, EFNA1, EFR3A, EGLN3, EGR1, EHD1, EIF4EBP2, EIF4G1, ELF4, ELL2, EMP3, ENDOD1, ENGASE, ENTPD5, ENTPD7, EPB41L1, EPB41L4B, EPHA2, EPHA3, EPHA4, EPHB2, EPSTI1, ERBB2, ERBB3, ERO1A, ERRFI1, ETS1, EXPH5, F2R, F3, FABP1, FAM110C, FAT4, FBLIM1, FBLN1, FBN1, FBXO25, FDFT1, FDPS, FEN1, FERMT2, FGFR2, FGR, FHL2, FLI1, FLNA, FLNB, FLRT2, FLT3LG, FMNL1, FMO5, FNDC3B, FOS, FOSL2, FRAS1, FREM1, FRMD3, FSCN1, FSTL1, FUT8, FXYD5, FYB1, GABRP, GBP1, GBP2, GBP4, GBP5, GIMAP4, GK, GMDS, GNAI2, GNE, GNPNAT1, GPNMB, GPRIN1, GPRIN3, GRAMD1A, GRHL2, GRINA, GTPBP2, GULP1, GYPC, H1-5, HAPLN3, HCK, HDAC7, HEG1, HELZ2, HHIP, HIC1, HIF1A, HIVEP2, HK2, HKDC1, HLA-DRA, HM13, HMGCS1, HPSE, HS3ST3A1, HYAL2, HYOU1, ICAM1, IDI1, IDO1, IFI44, IFIH1, IFIT2, IFIT3, IFITM1, IFITM3, IFNGR1, IFNGR2, IFRD2, IGFBP3, IL10RB, IL18R1, IL1R1, IL32, IL34, IL7R, INAVA, INPP4B, INSIG1, IRAG2, IRF1, IRF2BP2, IRF2BPL, IRF7, IRS1, ISG15, ISLR, ITGA5, ITGB3, ITPR2, JAK2, JAM3, JUN, JUNB, JUP, KANK2, KAT2B, KCND3, KCNK6, KCTD12, KDELR3, KIAA1217, KIRREL1, KLF5, KLHDC8B, KLHL5, KYNU, LAMA4, LAMB3, LAMC2, LAP3, LCN2, LCP1, LETM1, LHFPL6, LIMD2, LIMK1, LIPH, LOXL2, LPCAT3, LPGAT1, LRP8, LRRC59, LSS, LTB, LTBP2, LYN, MAF, MAFF, MAN1A1, MANF, MAOA, MAP2K3, MAP3K5, MAP3K8, MAPK11, MAPKAPK2, MARCKSL1, MARK2, MARVELD2, MCAM, MCFD2, MCL1, MCM7, MCUB, MDK, MFSD12, MFSD2A, MGLL, MICAL2, MIDN, MIER3, MKRN1, MLKL, MLLT1, MMP1, MMP13, MMP19, MMP2, MMP3, MMP9, MMRN2, MN1, MSMO1, MSN, MST1R, MTHFD1L, MUC1, MUC13, MVD, MYBBP1A, MYC, MYH11, MYLK, MYO1B, MYOM3, MZB1, NAALADL2, NAMPT, NANS, NBR1, NCF2, NCOA7, NDRG1, NEBL, NECTIN2, NEGR1, NFATC1, NFIL3, NFIX, NFKB2, NFKBIA, NFKBIZ, NIBAN1, NID1, NIPSNAP3A, NKX2-3, NLGN4X, NLRP1, NOC2L, NOP2, NOS2, NOVA1, NPNT, NR1D2, NR1H4, NR4A1, NR4A2, NRP1, NRROS, NT5C2, NT5C3A, NT5DC3, NTN1, NUB1, NUSAP1, OAS1, OAS2, OAS3, OGDH, OGFRL1, ORAI2, OSMR, OTUD1, P2RY6, PA2G4, PACSIN2, PAFAH2, PAICS, PAM, PAQR5, PARP12, PARP14, PARP9, PBLD, PCDH18, PCED1A, PCK1, PDCD4, PDE4B, PDE5A, PDGFB, PDGFC, PDGFD, PDGFRA, PDGFRB, PDIA4, PDPN, PDZK1IP1, PER1, PER3, PFAS, PFKFB3, PHLDA1, PIK3CD, PIK3CG, PIM2, PIM3, PIP4K2A, PKM, PKN1, PLAAT4, PLAC8, PLAT, PLAU, PLCL2, PLEK, PLEK2, PLEKHA7, PLEKHO1, PLEKHO2, PLIN3, PLK3, PLPP1, PLSCR1, PLXNA2, PLXND1, PML, PMP22, PNMA1, PNP, POU2AF1, POU2F2, PPARD, PPARGC1A, PPDPF, PPM1A, PPP1R15A, PPP1R18, PPP1R3B, PPRC1, PRDM1, PRDX6, PRELID2, PRKAB2, PRKACB, PROS1, PRR5L, PRRX1, PRSS23, PRSS3, PSMA3, PSMB10, PSMB8, PSMB9, PSME1, PSME2, PTAFR, PTGS2, PTPRC, PTTG1IP, PVR, PXDN, QKI, QSOX1, RAB11FIP1, RAB15, RAB40B, RAB5B, RALB, RANGAP1, RAPGEFL1, RASA3, RASAL1, RCL1, RDH11, RELB, RELL1, RELT, RETSAT, RFTN1, RGMB, RGS1, RHBDF2, RHOB, RHOC, RHOQ, RIPOR2, RMND5A, RNF128, RNF149, RNF152, RNF19B, RNF213, ROBO1, RORA, RRP1, RRP12, RUVBL1, S100A11, S100A16, S100A9, SAMD9, SAMD9L, SAMHD1, SASH3, SAT1, SAT2, SATB1, SBNO2, SCD, SCP2, SCUBE1, SDCBP2, SDHD, SEC24D, SELENBP1, SELENOP, SEMA3D, SEMA6B, SEMA7A, SEPTIN9, SERPINB1, SERPINB8, SERPING1, SESTD1, SETD7, SEZ6L2, SFMBT2, SFXN3, SGK1, SGMS1, SH3BP1, SH3PXD2B, SH3RF2, SHB, SIPA1L3, SLAMF7, SLAMF8, SLC25A37, SLC25A42, SLC26A2, SLC27A4, SLC2A13, SLC2A3, SLC35C1, SLC35D1, SLC36A1, SLC39A14, SLC39A7, SLC43A3, SLC44A1, SLC5A1, SLC6A6, SLC7A7, SLC9A9, SMAD3, SMIM14, SMTN, SNX10, SOCS3, SOD2, SORBS1, SORL1, SOX6, SOX8, SP100, SP110, SP140, SP140L, SPARC, SPHK2, SPI1, SPINT1, SPOCK2, SPPL2B, SPRED1, SPRY4, SPTLC3, SQLE, SQOR, SREBF1, SRGN, SRM, SRPRB, SSH3, STAP2, STAT1, STAT2, STAT3, STAT4, STAT5A, STK10, STK17B, STK24, STON1, STON2, STS, SULF2, SUSD6, SWAP70, SYCP3, SYNE3, SYTL1, SYTL2, SYVN1, TAGAP, TAP1, TAP2, TCEA3, TCF4, TCF7L2, TCIM, TCP11L2, TDRD7, TFDP2, TFPI, TGFA, THBD, THEMIS2, THSD7A, TICAM1, TIMP3, TINAGL1, TLR3, TLR6, TMC5, TMCO1, TMED3, TMEM140, TMEM150B, TMEM59, TMEM63A, TMIGD1, TMT1A, TNC, TNFAIP2, TNFAIP3, TNFRSF12A, TNFRSF1B, TNFRSF4, TNIP1, TNIP3, TNS1, TOMM40, TOP2A, TPM4, TPST2, TPX2, TRAF1, TRIB2, TRIM22, TRIM25, TRPC1, TRPM6, TRPS1, TRPV2, TSHZ1, TSNARE1, TSPAN3, TSPAN4, TSPAN5, TSPYL2, TST, TUBA1A, TUBA1B, TUBA1C, TUBB, TUBB4B, TUBB6, TYROBP, UBE2L6, UCK2, UGDH, UGT8, UNC5CL, UPP1, URB2, USP54, UST, VARS1, VASN, VAV3, VCAM1, VEGFA, VIM, VNN1, VSIG10, WARS1, WIPF1, WWC1, XAF1, XDH, YIF1B, ZBTB10, ZC3H12A, ZCCHC14, ZCCHC24, ZEB1, ZEB2, ZNF395, ZNF521, ZNF704, ZYX
Column: mmc2.xlsx-NHBE_PancolonicCD_nplus1_MC-Parent
Caption: Supplementary Table 17

Paper: PMC7516468 (part 1 of 9)
